Paper: PMC11217740
Gene lists read by software from the paper's tables and supplementary files (Rummagene). Names were converted to human gene symbols, whatever the organism studied; row order is not kept.

Column: mmc3.xlsx-sgRNA_List-Unnamed_4; mmc4.xlsx-In_vitro_scores-Table_S3_CRISPR_screen_gene_scores; mmc4.xlsx-In_vivo_scores-Table_S3_CRISPR_screen_gene_scores
Genes (156): AACS, ABCA1, ABCD2, ABCG1, ABCG5, ABCG8, ACACA, ACACB, ACAT2, ACLY, ACO2, ACOT7, ACSL3, ACSL4, ACSL5, ACSS1, ACSS2, ADIPOQ, ALDH1A1, ALDH1A2, ALDOC, APOA2, APOA5, AQP8, BLVRB, CASP2, CASP4, CBR1, CDKN1A, CEBPB, CETP, CHRNA4, CORO1C, CSAD, CYB5B, CYP4F2, CYP51A1, CYP7A1, CYP7B1, CYP8B1, DBI, DHCR24, DHCR7, DNAJA4, DOCK5, DPYSL2, EBP, EHHADH, ELOVL1, ELOVL2, ELOVL3, ELOVL4, ELOVL5, ELOVL6, ELOVL7, ERG28, ESYT2, FABP6, FADS1, FADS2, FASN, FDFT1, FDPS, G6PD, GCK, GGPS1, GP2, GPAM, GSTM1, GSTM3, GSTM5, HAUS7, HDC, HES6, HK2, HMGCR, HMGCS1, HMGCS2, HMOX1, HSD17B12, HSD17B7, HYCC1, ID1, IDH1, IDI1, INS, INSIG1, INSIG2, IRS2, KCNK13, KLF16, KRAS, LDLR, LIPA, LIPC, LIPE, LPL, LRP1, LSS, MBLAC2, MBTPS1, MBTPS2, ME1, MID1IP1, MMAB, MSMO1, MTTP, MVD, MVK, NFE2, NPC1L1, NR0B2, NSDHL, ORM1, ORM2, PCK1, PCSK9, PCYT1A, PDK1, PDZK1IP1, PFKFB1, PGD, PIK3R3, PLA2G6, PLTP, PMVK, PPARG, PRSS8, PSTPIP2, PTGDS, PTGS2, RARRES1, RDH11, REG1A, RNF146, SC5D, SCAP, SCARB1, SCD, SLC10A2, SLC25A1, SLC25A37, SLC2A2, SPRR2A, SQLE, SRD5A2, SREBF1, SREBF2, STARD4, TFF3, THRSP, TM7SF2, TMEM97, UCP2, UCP3, WLS
